Paper: PMC12486936
Gene lists read by software from the paper's tables and supplementary files (Rummagene). Names were converted to human gene symbols, whatever the organism studied; row order is not kept.

Column: NEP3-2-276.nxml-Table_1-Human_gene
Genes (5): GBA1, LRRK2, PINK1, PRKN, SNCA
